Paper: PMC8570002
Source: Rummagene, which extracts columns of genes from supplementary tables. Genes are given as human symbols even where the study used another organism, and not in the table's order.

Column: 12943_2021_1443_MOESM4_ESM.xlsx-Sheet1-Gene_id
Caption: at both the transcriptional and protein levels (Fig. S5A-C and Fig. S6A and Excel **S3**)  Additional file 4: Excel S3. RNA sequencing results
Genes (57): ABCA9, ADORA2A, AKR1C3, ALDOC, ANKRD2, ARRDC3, ASB2, BAIAP3, BMF, CCL2, CCN2, CDH16, CFH, CLDN2, COL1A1, CRIP1, CTSO, DNAAF19, DNAH7, EFNB3, FGF1, FILIP1L, GAL3ST1, GSTA4, IFI44, KLHL14, KRT34, KRTAP2-3, MAL2, MCF2L, MMP3, MYPN, NUPR1, PBX1, PCDH11X, PCDH11Y, PCDHB14, PCDHGA12, PCDHGB1, PIK3IP1, POLN, RBM11, RSPH9, SERPINB2, SERPINE2, SKOR1, SLC43A2, SLC47A2, SLFNL1, SOX4, SULT1A1, TAGLN, TCN2, TCP11L2, TMEM52B, TUBB4A, UNC5D

Column: 12943_2021_1443_MOESM4_ESM.xlsx-Sheet1-Gene_name
Caption: at both the transcriptional and protein levels (Fig. S5A-C and Fig. S6A and Excel **S3**)  Additional file 4: Excel S3. RNA sequencing results
Genes (58): ABCA9, ADORA2A, AKR1C3, ALDOC, ANKRD2, ARRDC3, ASB2, BAIAP3, BMF, CCL2, CCN2, CDH16, CFH, CLDN2, COL1A1, CRIP1, CTSO, DNAAF19, DNAH7, EFNB3, FGF1, FILIP1L, GAL3ST1, GSTA4, IFI44, KLHL14, KRT34, KRTAP2-3, MAL2, MCF2L, MICOS10-NBL1, MMP3, MYPN, NUPR1, PBX1, PCDH11X, PCDH11Y, PCDHB14, PCDHGA12, PCDHGB1, PIK3IP1, POLN, RBM11, RSPH9, SERPINB2, SERPINE2, SKOR1, SLC43A2, SLC47A2, SLFNL1, SOX4, SULT1A1, TAGLN, TCN2, TCP11L2, TMEM52B, TUBB4A, UNC5D
